Paper: PMC8116243
Source: Rummagene, which extracts columns of genes from supplementary tables. Genes are given as human symbols even where the study used another organism, and not in the table's order.

Column: 277_2021_4492_MOESM3_ESM.xlsx-Sheet1-Supplemental_Table_2_List_of_319_significantly_differentially_methylated_genes_between_Clusters_A_and_B_sorted_by_q-value
Caption: accepted false discovery rate of 5% (q-value <0.05). This resulted in a list of 5**2**  (XLSX 29 kb)
Genes (179): RHOJ, FAHD1, BCAN, SLC43A1, FEZF2, LRRC17, OTP, KCNK10, ARSJ, MOV10L1, KLHDC7B, CLEC11A, HAS1, MTA2, COX4I1, SLC4A10, FOXI2, RARRES2, IFITM10, KRT7, CFTR, TCAF1, RECK, FBXL16, RNF111, MAN1C1, PPP1CC, WFDC2, EBF4, TMEM26, PTGR3, ANKMY1, HOATZ, LRAT, LY96, RIMS4, GABRB1, SLC38A4, SPIDR, NLRP1, BARHL2, PDPN, LMO3, CD164L2, LAMB2, ANKDD1B, ACVR1C, FREM1, MAST4, TPM1, BMP4, VAMP2, NRN1, ZKSCAN4, RIPOR2, CPEB1, KRT222, TBR1, C1orf53, NKAPL, TBPL2, ANGPT2, SLC6A20, PRDM13, PLEC, NHSL3, PITX2, MAB21L1, TRIM71, CACNB2, HOXB3, ENPP2, PCDHB4, DNAH1, ACP1, POU6F2, TMED3, PCDHB7, TSPAN5, OSCP1, CA10, CLDN10, LMX1A, ZIC1, PRRT1, LDHC, DTNA, MDGA1, PCDHGA6, HOXB6, RETNLB, HOXA4, COL21A1, NKX2-5, IZUMO1, SPICE1, HOXC10, PRDM8, EVX2, TFAP2B, ANK2, TMEM178A, MYH14, PLAUR, PDGFRA, OSR2, FZD5, WT1, MEDAG, BCHE, SLC38A11, SLC25A23, LIG4, HAGH, GNG8, IDE, TTC23, SPATC1L, FBXO5, FBXO47, B4GALNT2, COL25A1, FBXO17, MMRN2, H1-1, HOXC11, ZEB2, LMO1, HOXD11, EMC8, CLN6, TNFRSF19, CLDN9, PDZRN4, LY6K, NEFL, HIF3A, LGI1, CHD5, HSPB8, AP1M2, MAN2B1, CALD1, NXPH2, DRD4, TTYH1, SH3YL1, RABGAP1L, TMEM278, HMSD, STK3, MAPK8IP1, PCDHB15, ADCY1, PCDHA10, SHCBP1L, MEF2B, CCDC81, KRTCAP3, HAPLN1, NECAB2, RNF175, CD8A, DEUP1, DCDC2, ACOXL, PKHD1L1, KCTD12, NBEA, NSD1, LPL, LGR6, NSUN7, ERBB2, DGKQ, CDC42BPB, ZBTB46, XKR6, HOXA2

Column: 277_2021_4492_MOESM2_ESM.xlsx-Differentially_methylated_CpGs-Unnamed_2
Caption: patients with del5q at the start of the study. Again, the expanded cohort of 5**1**  (XLSX 68 kb)
Genes (515): AMER3, OSR2, ZNF385D, HCN4, DEFB121, B4GALNT2, ZNF502, PCDHA9, LRAT, NHSL3, WT1, PKHD1L1, MDGA1, LIG4, ZNF225, POLR2J, PDLIM4, NSG1, CXXC5, OR2L13, NDUFAF1, KTN1, JRK, H1-1, FBXO17, ANKRD34C, KCTD12, HOPX, FCGR2C, PCDHGA4, PLCXD3, PCDHGA6, CD8A, LPL, AREL1, TRIM6, TBX5, TRIM71, SORBS2, SULF1, TBC1D16, MYO16, HOXA2, LY6G5C, LMO1, CLDN10, S100A13, S100A1, MUS81, MICAL3, SLC17A3, SCAND3, LY96, ETNPPL, HOXC11, XKR6, EXOSC9, PCDHGB4, PCDHGB1, GRWD1, LGI1, CLDN9, SST, HOXA4, NEUROG1, RIMS4, GPATCH3, CSTPP1, NSD1, PCDHGA10, ZIC4, DCHS2, DTWD2, CYP1A1, PPIAL4A, DCLK1, APEH, CCDC172, SLC43A1, RMI2, FZD5, LMX1A, GNA12, ACY3, RUFY1, PCDHB11, DGKQ, SACK1H, TSPAN5, SH2D1B, MKRN2, COX4I1, RABGAP1L, IRF6, RECK, HAGH, NKAPL, SPATC1L, ESR1, PRG2, TTC23, PRR23B, WBP2NL, CREBZF, ANKDD1B, SMIM17, NECAB2, WHAMM, SEC61G, NR2F1, YLPM1, PDGFRA, CTNNA2, CLEC11A, TECR, FSHR, CFTR, GPR26, ANK2, KRTCAP3, TVP23A, BARHL2, SMC1B, ZEB2, IDE, SSR3, FAM217B, RNF111, NUDC, SCHIP1, SPICE1, DSP, ZNF670, SPAG6, ACP1, DTNA, SP6, PPFIA2, MAPK8IP1, PIWIL1, LAMB2, MOV10L1, C1orf53, CACNB2, GREM2, ACVR1C, MAN2B1, MEF2B, OSCP1, ANGPT2, ACOXL, FREM1, CBX8, KRT222, THBS4, RBM20, CRIP2, LHX6, PCDHGA12, HOXD11, RALYL, ENPP2, GPR88, LIN54, PRDM13, PCDHGB3, PLEC, LRRC17, PTGR3, PLPPR1, ABO, TCEA2, RETNLB, EBF4, SH3YL1, VASH2, PCDH8, PCDHA10, AP1M2, TTYH1, PCDHB3, IGF2, MCC, HOOK2, IL17C, FEZF2, PI16, GNG12, NBEA, SLC5A1, OR4C11, DCDC2, SLC38A4, TMEM278, SLU7, MXI1, SLC6A20, KRT7, NXPH2, PCDHA6, MLXIPL, DCC, TOX3, PIGW, CDC42BPB, RHOJ, NPHS2, CCDC152, MYF6, SPTBN2, HSPA4L, ZBTB44, FAHD1, GSTM1, MAN1C1, BCHE, ANKRD34B, MYCBPAP, TTC24, ZBTB46, KCNS2, IDI2, NNAT, PCDHB2, PRR23C, IFITM10, PCDHA8, SYNPR, C2orf69, GALR1, COL4A2, HOXB6, TPM1, BLCAP, ZNF257, PLD6, FAM234A, TMEM132D, PCDHGA8, FUT9, ATG4C, S100A14, MYH14, STX2, CRH, RGL3, FGFR2, PCDHB15, PCDHGA3, TMEM178A, PDZRN4, NRP2, CUZD1, ZNF512B, KLHDC7B, HSF1, DLK1, FBXO5, DNAJC2, TMEM232, STX12, HSPB8, ZFP57, MEIOC, DRD4, FGF14, PCDHA2, GLB1L, TGFBI, VHL, TMEM26, TBX4, EPHA3, GLRA1, CTBP1, SLC16A12, RPH3AL, KLC1, MYOM2, PCDHB7, GABRG2, NRN1, GRIK2, SHCBP1L, CCDC57, MTA2, PDPN, PRDM8, FBXO47, TNFRSF19, C10orf53, CD1C, BCL2A1, ALPP, GPR176, BMP4, FRMD4A, SETDB1, NKX2-5, TMEM175, FBXO28, CHRM2, CACNG2, PAX8, CREB5, EVX2, PCDHB12, LGR6, SLC25A48, ZNF714, ZIC1, DIP2C, CFAP53, KRTAP12-3, CDH8, TRPM3, PSMD11, FOXI2, SLC35F3, PSMD5, MMRN2, PRRT1, LY6K, KLHL14, HLA-DPB1, PRR14, RUNX1, POU6F2, HOATZ, CCDC81, HIF3A, RIPOR2, MAB21L1, DHX40, LMO3, RNF175, UNKL, ZKSCAN4, RPRD2, GNG8, RGS14, ABCC5, CD164L2, PCDHB13, GABRB1, GPM6A, COL25A1, TSPAN9, USP6, PGGHG, ANO4, SLC4A10, BCL2L14, PITX2, PRSS21, OBI1, ZFP42, NCKAP5, UPF2, ZNF233, RARRES2, BCAN, ADCY1, C1orf35, MCHR2, NHLH2, RGS22, ZNF577, PTTG1, FSCN2, MYO19, LCLAT1, LRRC27, HTR5A, POLR2M, TCAF1, HAS3, COX7A2, ABCC12, KCNK2, VAMP2, FAM24B, DNAH1, NHSL1, EYA1, ARSJ, CALD1, ALKBH6, KCNK10, IFT70A, CHN1, SYCP2, ZNF718, OTP, PCDHA11, GALNT6, COX19, NEFL, C19orf47, CIZ1, SRD5A2, SPIDR, KIAA0319, NSUN7, CCNL1, EIF4G1, PCDHB6, PSCA, MAST4, MEDAG, TBPL2, SPAG11B, FIBIN, SLC38A11, PCDHGA5, TRIM6-TRIM34, PF4, TRIM34, LIMA1, HAPLN1, HOXB3, RFC5, POU5F1, PCDHB14, CPEB1, EMC8, COL21A1, GNAS, TRIM44, TRIM61, SIVA1, LYPD5, PCDHGB6, PRSS3, SRP9, CNGA3, HAS1, IGF2BP1, RIBC2, BMI1, FAM169A, FCF1, PCDHGB2, FBXL16, B3GNT3, PCDHB5, BTNL3, ALG14, TRIM31, ASPA, PLD3, INO80C, DUSP22, DRAP1, NYAP2, LOX, OXT, ERBB2, SOSTDC1, ADAMTSL5, GABRB3, HOXC10, MC3R, PCDHB4, SHANK2, DMTN, ADAMTS2, DNAJB5, DLX6, HOXA5, TFPI2, IZUMO1, ERICH1, PCDHB1, HMSD, NLRP1, MRI1, ZNF696, TRPC7, RAB3C, PCSK2, RPLP1, RCL1, CLN6, HLA-DPA1, CHD5, SLC25A23, TMEM67, PSMC2, C11orf68, TMED3, PM20D1, PPP1CC, WFDC2, PLEKHM3, PCDHGA2, CA10, ZFYVE28, TBR1, PDE9A, TFAP2B, ANKMY1, LDHC, DEUP1, ATP9B, DNAH5, PLAUR, STK3, PIP, DLG2, ANKS1B, CPD, ZNF283, NECAB3, LRIT2
